Paper: PMC11515020
Source: Rummagene, which extracts columns of genes from supplementary tables. Genes are given as human symbols even where the study used another organism, and not in the table's order.

Column: v1.xml-Table_2-Gene
Genes (9): DCLRE1C, LIG4, NHEJ1, PRKDC, RAG1, RAG2, XRCC4, XRCC5, XRCC6
